Paper: PMC4940386
Source: Rummagene, which extracts columns of genes from supplementary tables. Genes are given as human symbols even where the study used another organism, and not in the table's order.

Column: Table_1.XLSX-Table_S1-Gene_names
Caption: Click here for additional data file
Genes (108): ABCA1, ABCB1, ACACA, ACE, ADAM10, ADAM17, ADGRE2, ADGRL2, ALCAM, ANO6, ANPEP, ATP1A1, ATP1B1, ATP1B3, ATRN, BSG, CADM1, CD109, CD14, CD22, CD276, CD300A, CD300LF, CD36, CD44, CD47, CD58, CD99L2, CDC50A, CSF1R, CYBB, DAG1, EFNB1, EMB, ENG, EVI2B, FRS2, GGT1, GPR183, HAVCR2, HLA-A, HLA-B, HSPA5, ICAM1, ICAM2, ICOSLG, IGF2R, IL10RB, INSR, ITGA3, ITGA4, ITGA5, ITGA6, ITGAL, ITGAM, ITGAV, ITGAX, ITGB1, ITGB2, ITGB5, LAIR1, LAMP1, LILRB4, LY75, MCCC1, MILR1, MMP14, MRC2, NCAM1, NCAM2, NPTN, NRP1, PC, PCCA, PCCB, PECAM1, PLAUR, PLXDC2, PLXNA1, PLXNB2, PRKDC, PTPRA, PTPRC, PTPRG, PTPRJ, PVR, SDC2, SIGLEC1, SIGLEC9, SIRPA, SLC1A4, SLC1A5, SLC29A1, SLC2A1, SLC2A5, SLC30A1, SLC3A2, SLC43A3, SLC4A7, SLC7A5, SLC8A1, SLITRK4, SPN, SYPL1, TFRC, THBD, TLR2, UBC

Column: Table_1.XLSX-Table_S2-Gene_names
Caption: Click here for additional data file
Genes (850): A2M, ABCA1, ABCA7, ABCB1, ABCB4, ABCC1, ABCC3, ABCC4, ABCC5, ABCC6, ABCD1, ABCE1, ACACA, ACACB, ACAD9, ACE, ACKR3, ACLY, ACP3, ACSL3, ACTG1, ACTN3, ACTN4, ACVR2A, ACVRL1, ADAM10, ADAM15, ADAM17, ADAM28, ADAM9, ADCY3, ADCY6, ADCY7, ADCY9, ADGRA2, ADGRE2, ADGRL1, ADGRL2, ADGRL3, ADRB1, AGAP1, AGL, AHNAK, AIFM1, AK2, ALCAM, ALDH1L2, ALDH2, ALDOA, ANO6, ANOS1, ANPEP, ANTXR1, ANTXR2, ANXA1, ANXA2, ANXA5, ANXA7, AP1B1, AP1G1, AP3D1, APEX1, APLP2, APOBR, APOC3, APOE, APP, ARF3, ARG1, ARHGAP45, ARHGEF1, ARHGEF2, ASPH, ATG9A, ATM, ATP11A, ATP13A1, ATP13A3, ATP1A1, ATP1B1, ATP1B3, ATP2A2, ATP2B1, ATP2B4, ATP5F1A, ATP5F1B, ATP6AP1, ATP6V0A1, ATP6V1H, ATP7A, ATP8B4, ATRN, ATXN10, AXL, AZGP1, BCAM, BLTP1, BMPR2, BRD2, BRD4, BRME1, BSG, BST2, BTN2A1, BTN3A3, BZW1, BZW2, C16orf54, C3AR1, C4BPA, C5AR1, CADM1, CADM2, CALR, CALU, CAMK1, CAMTA1, CAND1, CANX, CAP1, CAPN1, CAPZB, CASP14, CBARP, CBL, CCAR1, CCDC47, CCPG1, CCT2, CCT4, CCT6A, CCT7, CCT8, CD101, CD109, CD14, CD151, CD163, CD180, CD209, CD22, CD244, CD276, CD300A, CD300LF, CD302, CD33, CD36, CD37, CD38, CD40, CD44, CD46, CD47, CD53, CD55, CD58, CD59, CD63, CD70, CD82, CD83, CD84, CD86, CD93, CD99, CD99L2, CDC37, CDC42, CDC50A, CDH2, CEMIP2, CFL1, CHD4, CHRM3, CIMAP1C, CLASP2, CLCN3, CLDND1, CLEC5A, CLIC1, CLINT1, CLTC, CLTCL1, CMTM6, CNNM3, CNNM4, CNP, CNPY3, COL6A1, COLGALT1, COPA, COPG1, CORO1A, CPD, CPM, CSE1L, CSF1R, CSF2RA, CTPS1, CTSD, CXADR, CYBB, CYFIP1, CYRIB, CYSLTR1, DAG1, DCBLD1, DCBLD2, DCD, DCTN2, DDOST, DDX46, DECR1, DGAT1, DHX15, DKC1, DNAJA1, DNAJC3, DNM2, DOCK10, DOCK2, DOCK8, DPP4, DSC2, DSG1, DSP, DYNC1H1, ECE1, ECH1, EEF1A1, EEF2, EFNB1, EIF2S2, EIF4G1, EIF5, EMB, EMP1, EMP3, ENG, ENO1, ENTPD1, EPHA7, EPHB1, EPHB2, EPHB3, EPRS1, ERGIC3, ERMP1, ERP44, ESAM, ESYT1, ETHE1, EVI2A, EVI2B, EWSR1, EXOC4, F11R, F3, FABP5, FAM234A, FAM234B, FAS, FASN, FAT1, FAU, FCAR, FCER1G, FCGR1A, FCGR2A, FCGRT, FER1L5, FERMT3, FGFR1, FLRT2, FLT3, FLVCR1, FMNL1, FRRS1, FRS2, FSCN1, FZD1, FZD6, FZD7, GANAB, GAPDH, GCN1, GCSAML, GDPD5, GFM1, GGT1, GLG1, GLIPR1, GLS, GLUD1, GNAI2, GNAI3, GOLIM4, GOLM1, GOLM2, GOT2, GPA33, GPATCH8, GPC4, GPI, GPNMB, GPR183, GPR68, GPR84, GPX1, GSR, GTF2I, GYPC, GYS1, HADHA, HADHB, HAVCR2, HGSNAT, HK2, HLA-A, HLA-B, HLA-C, HLA-DRA, HLA-DRB1, HLA-E, HLA-G, HM13, HNRNPK, HNRNPM, HNRNPU, HPCAL1, HRH1, HSD17B11, HSD17B4, HSP90AA1, HSP90AB1, HSP90B1, HSPA5, HSPA6, HSPA8, HSPA9, HSPD1, HUWE1, HVCN1, HYOU1, ICAM1, ICAM2, ICAM3, ICOSLG, IDH2, IFI16, IFNAR1, IFNAR2, IFNGR1, IGDCC4, IGF2R, IGSF1, IGSF3, IGSF8, IL10RB, IL13RA1, IL17RA, IL18R1, IL1RAP, IL3RA, IL6R, IL6ST, IMPDH2, INF2, INPP5D, INSR, IPO5, IPO7, IQGAP1, IRAK1, ISG15, ITFG1, ITGA1, ITGA2, ITGA3, ITGA4, ITGA5, ITGA6, ITGA7, ITGA9, ITGAE, ITGAL, ITGAM, ITGAV, ITGAX, ITGB1, ITGB2, ITGB3, ITGB5, ITGB6, ITGB7, ITPRIP, JAG1, JAK1, JUP, KIAA0319L, KIF21A, KIFC3, KIRREL1, KPLCE, KPNB1, KPRP, L1CAM, LAIR1, LAMP1, LAMP2, LAP3, LARS1, LASP1, LCP1, LDHA, LDHB, LDLR, LGALS1, LGALS8, LGALS9, LGR4, LILRB1, LILRB2, LILRB3, LILRB4, LMBRD1, LMBRD2, LMNA, LNPEP, LONP1, LRP1, LRP6, LRP8, LRPAP1, LRPPRC, LRRC25, LRRC4B, LRRC8A, LRRC8C, LRRC8D, LRTM3, LUC7L2, LUC7L3, LY75, LYN, LYST, M6PR, MAN1B1, MAP4K4, MCCC1, MCCC2, MCEMP1, MDH2, MEGF9, MELTF, MERTK, MET, MFAP3, MFSD2A, MFSD6, MGAT1, MGRN1, MILR1, MMP14, MPHOSPH10, MPZL1, MRC2, MSN, MSR1, MTDH, MTHFD1, MTHFD1L, MTSS1, MVP, MYCBP2, MYH9, MYO1F, MYOF, NAA15, NAPA, NCAM1, NCAM2, NCKAP1L, NCSTN, NEB, NECTIN1, NECTIN2, NECTIN3, NEMP1, NEO1, NF1, NNT, NOMO2, NOTCH1, NOTCH2, NOX3, NPC1, NPTN, NRP1, NRP2, NTRK1, NUCB1, NUCB2, NUCLEOLIN, NUP93, OAS2, OCRL, OPA1, ORAI3, OTUB1, P2RY8, P4HB, PACC1, PANX1, PARP1, PBXIP1, PC, PCBP1, PCBP2, PCCA, PCCB, PCDHGC3, PDCD6IP, PDIA3, PDIA4, PDIA6, PDS5A, PECAM1, PGAP6, PGK1, PHGDH, PIEZO1, PIGR, PILRA, PKM, PKP1, PLAUR, PLCH2, PLD3, PLD4, PLEKHA4, PLOD1, PLSCR1, PLVAP, PLXDC2, PLXNA1, PLXNA2, PLXNA3, PLXNB1, PLXNB2, PLXNC1, PLXND1, PMPCB, PNLIPRP3, PNN, PNPLA6, PODXL, POF1B, PPIA, PRDX1, PRDX6, PRKCD, PRKCSH, PRKDC, PRNP, PRPF40A, PRR11, PSMA5, PSMD1, PSMD2, PSME2, PSME3IP1, PTGER4, PTGFRN, PTGS1, PTK7, PTPN13, PTPRA, PTPRB, PTPRC, PTPRE, PTPRF, PTPRG, PTPRJ, PTPRK, PTPRS, PVR, PYGB, RAB14, RAB1A, RAB5C, RABGAP1, RAC2, RAD50, RAP1B, RBBP6, RBM23, RBM39, RECK, RELCH, RELL1, RELT, RER1, RET, RFTN1, RHOG, RIGI, RMDN1, RNF130, RNF149, RNF213, RNH1, ROBO1, ROCK1, RPL10, RPL12, RPL17, RPL23A, RPL3, RPL34, RPL4, RPN1, RPS16, RPS25, RPS4X, RPS8, RSRC2, S100A14, S100A4, SAE1, SAMHD1, SCARB1, SCARB2, SCP2, SCYL2, SDC1, SDC2, SDK1, SEC31A, SEC61A1, SEC61B, SEMA4A, SEMA4B, SEMA4C, SEMA4D, SERBP1, SERINC1, SEZ6L2, SF3B1, SF3B2, SFXN3, SH3BGRL3, SIGIRR, SIGLEC1, SIGLEC5, SIGLEC7, SIGLEC9, SIRPA, SLAMF6, SLAMF7, SLC11A2, SLC12A2, SLC12A4, SLC12A6, SLC12A7, SLC12A9, SLC15A4, SLC16A1, SLC16A3, SLC19A1, SLC1A3, SLC1A4, SLC1A5, SLC20A1, SLC20A2, SLC22A16, SLC22A5, SLC23A2, SLC25A3, SLC25A4, SLC26A6, SLC29A1, SLC2A1, SLC2A13, SLC2A5, SLC2A9, SLC30A1, SLC38A1, SLC38A10, SLC38A2, SLC38A5, SLC39A10, SLC39A14, SLC39A6, SLC3A2, SLC43A1, SLC43A2, SLC43A3, SLC44A1, SLC44A2, SLC4A2, SLC4A4, SLC4A7, SLC5A3, SLC5A6, SLC6A6, SLC6A8, SLC7A1, SLC7A5, SLC7A6, SLC7A7, SLC8A1, SLC9A1, SLC9A6, SLC9A7, SLC9A9, SLCO2B1, SLCO4A1, SLITRK4, SLITRK5, SMAGP, SMAP2, SORL1, SORT1, SPINT1, SPN, SPPL2A, SPPL2B, SPRR1A, SPRR2D, SREK1, SRGAP2, SRRM1, SRRM2, SRRT, SRSF11, SRSF2, SRSF4, ST14, STAT1, STAT3, STEAP3, STIM1, STK10, STOML2, STT3A, STT3B, SUB1, SUPT16H, SUSD1, SYP, SYPL1, TBXA2R, TCOF1, TFDP2, TFRC, TGFBR2, TGM1, TGOLN2, THBD, THRAP3, THSD7A, TLN1, TLR1, TLR2, TLR4, TLR6, TM9SF3, TMC6, TMC8, TMCO1, TMEM106A, TMEM119, TMEM132A, TMEM154, TMEM165, TMEM179B, TMEM184C, TMEM33, TMEM51, TMEM63A, TMEM63B, TMEM94, TMPO, TMX3, TNFRSF14, TNFRSF1B, TNFRSF21, TNPO1, TNPO2, TOP1, TOP6BL, TOR1AIP1, TPBG, TPCN1, TPM3, TPP2, TRAP1, TRPM2, TRPM4, TRPM7, TRPV2, TSPAN14, TSPAN15, TSPAN31, TTN, TTYH3, TUBB, TUFM, TXN, TXNIP, TYK2, TYMP, U2SURP, UBA1, UBC, UBR4, UNC5B, UNC5C, UQCRC2, USP7, USP9X, VAMP8, VAV1, VCAM1, VCL, VDAC2, VIM, VKORC1, VLDLR, VPS35, VSIG4, VSIR, XK, XPO1, XPO4, XPO5, XPOT, YARS1, YBX1, YWHAE, YWHAG, YWHAQ, YWHAZ, ZC3H4, ZC3HAV1, ZMPSTE24, ZMYND8, ZYX
